Source: Rummagene, which extracts columns of genes from supplementary tables. Genes are given as human symbols even where the study used another organism, and not in the table's order.

Genes (32): ABO, ACSL1, ANK1, ARAP1, C12orf43, CDKAL1, CRHR2, CRY2, DEUP1, ESRP1, G6PC2, GIPR, GLIS3, GPSM1, GRB10, HNF1A, HNF4A, IGF2BP2, KCNJ11, KCNQ1, MTNR1B, PAM, PDE2A, PITPNC1, RASIP1, RNF6, SENP2, SLC30A8, SLC39A11, SLC67A1, SYN2, TCF7L2
Column: 42255_2024_1140_MOESM3_ESM.xlsx-ST3_Significant_loci-Unnamed_12; 42255_2024_1140_MOESM3_ESM.xlsx-ST7_Other_GWAS_r26_p8-Unnamed_2; 42255_2024_1140_MOESM3_ESM.xlsx-ST7_Other_GWAS_r21_p6-Unnamed_2; 42255_2024_1140_MOESM3_ESM.xlsx-ST11_Credible_set_count-Unnamed_8; 42255_2024_1140_MOESM3_ESM.xlsx-ST12_gCred-Supplementary_Table_12_Functional_annotation_and_gene_target_assignment_of_fine-_mapped_variants

Genes (29): ABO, ACSL1, ANK1, ARAP1, CDKAL1, CRHR2, CRY2, DEUP1, ESRP1, GIPR, GLIS3, GPSM1, GRB10, HNF1A, HNF4A, IGF2BP2, KCNJ11, KCNQ1, MTNR1B, PAM, PDE2A, PITPNC1, RASIP1, RNF6, SLC30A8, SLC39A11, SLC67A1, SYN2, TCF7L2
Column: 42255_2024_1140_MOESM3_ESM.xlsx-ST4_independent_signals-Unnamed_1

Genes (24): ABO, ACSL1, ANK1, ARAP1, CDKAL1, CRHR2, CRY2, ESRP1, GIPR, GLIS3, GPSM1, GRB10, HNF1A, IGF2BP2, KCNJ11, KCNQ1, MTNR1B, PAM, PITPNC1, RASIP1, RNF6, SLC39A11, SYN2, TCF7L2
Column: 42255_2024_1140_MOESM3_ESM.xlsx-ST5_Lead_table_heterogeneity-Unnamed_1; 42255_2024_1140_MOESM3_ESM.xlsx-ST8_COLOC_T2D-Supplementary_Table_8_Colocalization_posterior_probabilities_for_BCF_associations; 42255_2024_1140_MOESM3_ESM.xlsx-ST8_COLOC_FG-Supplementary_Table_8_Colocalization_posterior_probabilities_for_BCF_associations; 42255_2024_1140_MOESM3_ESM.xlsx-ST8_COLOC_BMI-Supplementary_Table_8_Colocalization_posterior_probabilities_for_BCF_associations; 42255_2024_1140_MOESM4_ESM.xlsx-Fig2b-Nearest_gene

Genes (30): ABO, ACSL1, ANK1, ARAP1, CDKAL1, CRHR2, DEUP1, ESRP1, G6PC2, GIPR, GLIS3, GPSM1, GRB10, HNF1A, HNF4A, IGF2BP2, KCNJ11, KCNQ1, MTNR1B, PAM, PDE2A, PITPNC1, RASIP1, RNF6, SENP2, SLC30A8, SLC39A11, SLC67A1, SYN2, TCF7L2
Column: 42255_2024_1140_MOESM3_ESM.xlsx-ST6_BMIadj_vs_BMIunadj-Unnamed_1

Genes (11): C2CD4B, DGKB, FUT2, IGF2BP2, KCNJ8, PPP1R3C, RASIP1, RNF6, SMCO4, STARD10, TENT5C
Column: 42255_2024_1140_MOESM3_ESM.xlsx-ST12_gCred-Unnamed_19; 42255_2024_1140_MOESM3_ESM.xlsx-ST12_gCredwithFunctionalData-Unnamed_19

Genes (6): C2CD4B, DGKB, FUT2, RNF6, STARD10, TENT5C
Column: 42255_2024_1140_MOESM3_ESM.xlsx-ST12_gCred-Unnamed_21; 42255_2024_1140_MOESM3_ESM.xlsx-ST12_gCredwithFunctionalData-Unnamed_21

Genes (5): G6PC2, GRB10, PPIP5K2, STARD10, VPS13C
Column: 42255_2024_1140_MOESM3_ESM.xlsx-ST12_gCred-Unnamed_22; 42255_2024_1140_MOESM3_ESM.xlsx-ST12_gCredwithFunctionalData-Unnamed_22

Genes (27): ACSL1, ANK1, ARAP1, C12orf43, CRHR2, CRY2, DEUP1, ESRP1, G6PC2, GIPR, GLIS3, GPSM1, GRB10, HNF1A, HNF4A, IGF2BP2, KCNJ11, KCNQ1, MTNR1B, PAM, PDE2A, RASIP1, RNF6, SENP2, SLC30A8, SLC39A11, TCF7L2
Column: 42255_2024_1140_MOESM3_ESM.xlsx-ST12_gCredwithFunctionalData-Supplementary_Table_12_Functional_annotation_and_gene_target_assignment_of_fine-_mapped_variants

Genes (12): ADCY5, C2CD4B, DGKB, FAM234A, FUT2, HAGH, PNPO, RNF6, ST6GAL1, STARD10, TENT5C, UBE2E2
Column: 42255_2024_1140_MOESM3_ESM.xlsx-ST13_eTWAS-Unnamed_1

Genes (6): ANK1, G6PC2, GRB10, PPIP5K2, STARD10, VPS13C
Column: 42255_2024_1140_MOESM3_ESM.xlsx-ST14_sTWAS-Unnamed_1

Genes (6): ACSL1, FAM234A, G6PC2, GRB10, SLC39A11, UBE2E2
Column: 42255_2024_1140_MOESM3_ESM.xlsx-ST15_Effect_examples_other_trai-Supplementary_Table_15_Effects_of_selected_BCF_signals_among_other_traits

Genes (7): ACSL1, FAM234A, G6PC2, GRB10, SSTR1, SSTR2, UBE2E2
Column: 42255_2024_1140_MOESM3_ESM.xlsx-ST15_Effect_examples_other_trai-Unnamed_7

Genes (21): ACSL1, ARAP1, CRY2, DGKB, ESRP1, G6PC2, GIPR, GLIS3, GRB10, HNF1A, HNF4A, IGF2BP2, KCNJ11, KCNQ1, MTNR1B, PAM, RASIP1, RNF6, SLC30A8, SLC39A11, TCF7L2
Column: 42255_2024_1140_MOESM3_ESM.xlsx-ST16_Candidate_genes-Supplementary_Table_16_All_candidate_BCF_genes

Genes (82): ABCC8, ABCC9, ACSL1, ADCY5, AEBP1, ANK1, ARAP1, ATG16L2, C12orf43, C2CD4A, C2CD4B, CDKN1C, CDKN2A, CDKN2B, CDX2, CEP295, COBL, COG1, CRY2, DEUP1, DGKB, DMRTA1, EIF3H, ESRP1, FAM234A, FIGNL1, FUT2, G6PC2, GDAP2, GIN1, GRB10, GTF3A, HAGH, HNF1A, IGF2BP2, KCNJ11, KCNJ8, LDHB, LNX2, MAMSTR, MAN1A2, MTAP, MTNAP1, NUCB2, NUDCD3, OSER1, P2RY1, PAM, PDX1, PGAM2, PHF21A, PNPO, POLD2, POLM, POLR1D, POP5, PPIP5K2, PPP1R3C, PROX1, QPCTL, RAD21, RASIP1, RFX3, RNF6, SLC36A4, SLC39A11, SMCO4, SNRPD2, SSTR1, SSTR2, ST6GAL1, STARD10, TCF7L2, TENT5C, TNKS2, TRIM45, UBE2E2, UNC119B, UTP23, VCF1, VPS13C, WDR3
Column: 42255_2024_1140_MOESM3_ESM.xlsx-ST16_Candidate_genes-Unnamed_2

Genes (1204): ADAMTS19, ADAR, ADNP, ADNP2, AEBP2, AFF1, AFF3, AFF4, AHCTF1, AHDC1, AHR, AIRE, AKNA, ALX1, ALX4, ANAPC2, ANKZF1, APTX, ARGFX, ARID5B, ARNT, ARX, ASCL1, ASCL2, ASH1L, ATF1, ATF2, ATF6, ATF7, ATMIN, ATOH1, ATOH8, ATXN7, BACH1, BARHL1, BARHL2, BARX1, BARX2, BATF2, BAZ2A, BAZ2B, BBX, BCL11B, BCL6, BCL6B, BCLAF1, BDP1, BMAL1, BMP2, BNC1, BOLA1, BOLA3, CAMTA2, CARHSP1, CASP8AP2, CBFB, CCDC71, CD36, CDX1, CDX4, CEBPA, CEBPB, CEBPG, CEBPZ, CHD1, CHD2, CHD6, CHD7, CHD9, CHRAC1, CIC, CLOCK, COPS2, COPS3, COPS4, CPSF4, CREB1, CREB3L1, CREB3L2, CREB3L3, CREB3L4, CREB5, CREBL2, CREM, CSDC2, CSDE1, CTCF, CUL1, CUL3, CUL4A, CUL5, CXXC1, DACH1, DACH2, DBX1, DDIT3, DEK, DEPDC1, DEPDC1B, DEPDC4, DEPDC5, DHX34, DLX3, DLX4, DLX6, DMAP1, DMBX1, DMRT1, DMRT2, DMRT3, DMRTA1, DMRTA2, DMTF1, DNAJC1, DNAJC2, DNAJC21, DPF2, DPF3, DPRX, DR1, DRAP1, DSP, DUS3L, DUSP12, DUXA, DVL1, DZIP1, E2F1, E2F2, E2F5, E2F6, E2F7, E2F8, EBF1, EBF3, EDF1, EEA1, EGR1, EGR4, EHF, EIF3K, ELF2, ELF3, ELF4, ELF5, ELK4, EOMES, EPAS1, ESR1, ESR2, ESRRA, ESRRG, ESX1, ETS1, ETS2, ETV1, ETV3, ETV5, ETV7, EXOC2, EZH1, EZH2, FAM171B, FARSA, FARSB, FBN1, FEV, FEZF1, FEZF2, FGD1, FLI1, FOSL2, FOXA1, FOXA2, FOXA3, FOXB1, FOXC1, FOXD2, FOXD3, FOXD4L1, FOXD4L6, FOXE3, FOXF2, FOXG1, FOXH1, FOXI1, FOXI2, FOXJ2, FOXJ3, FOXL1, FOXL2, FOXN2, FOXN3, FOXN4, FOXO1, FOXO3, FOXO4, FOXQ1, FOXR1, FOXS1, GABPA, GATA1, GATA2, GATA3, GATA5, GATA6, GATAD1, GATAD2B, GBX1, GBX2, GFI1B, GLI1, GLI2, GLI3, GLIS2, GLIS3, GMEB1, GMEB2, GON4L, GPATCH8, GPR155, GRHL1, GRHL2, GRHL3, GRM6, GSX1, GTF2E2, GTF2F2, GTF2IRD2, GTF3A, H1-1, H1-5, H1-8, HAND1, HBP1, HDX, HELZ, HES1, HES2, HES4, HES5, HES6, HESX1, HEY2, HEYL, HHEX, HIC2, HIVEP1, HIVEP2, HLX, HMBOX1, HMG20A, HMG20B, HMGA1, HMGA2, HMGB1, HMGB2, HMGB3, HMX1, HMX2, HMX3, HNF4A, HNF4G, HOMEZ, HOXA1, HOXA10, HOXA11, HOXA13, HOXA2, HOXA3, HOXA4, HOXA5, HOXA6, HOXA9, HOXB2, HOXB5, HOXB6, HOXB7, HOXC10, HOXC11, HOXC13, HOXC4, HOXC5, HOXC6, HOXC9, HOXD10, HOXD11, HOXD13, HOXD9, HP1BP3, HSF2, ID3, ID4, IFI16, IKZF1, IKZF2, INSM1, INSM2, IRF1, IRF2, IRF3, IRF5, IRF6, IRF7, IRF9, IRX1, IRX2, IRX3, IRX4, IRX5, ISL1, ISL2, ISX, JAZF1, JDP2, JUN, JUNB, KAT5, KCMF1, KIAA1549, KIN, KLF1, KLF10, KLF11, KLF12, KLF13, KLF14, KLF15, KLF16, KLF17, KLF2, KLF3, KLF4, KLF5, KLF7, KLF8, KLF9, KNTC1, KRABD5, LARP4, LARP7, LBX1, LBX2, LCOR, LCORL, LENG9, LGR4, LHX1, LHX2, LHX3, LHX5, LHX6, LHX8, LHX9, LIN28B, LMX1A, LMX1B, LYL1, MACF1, MAF, MAFA, MAFB, MATR3, MBD1, MBD2, MBNL1, MBNL2, MBNL3, MECP2, MEF2A, MEF2C, MEF2D, MEIS1, MEIS2, MEIS3, MEOX1, MESP1, MGA, MGMT, MIER1, MIER2, MIER3, MINK1, MITF, MKRN1, MKRN2, MKRN3, MKX, MLX, MLXIP, MNT, MNX1, MRPL28, MRRF, MST1R, MSX1, MSX2, MTA3, MTF1, MXD1, MXD3, MXD4, MXI1, MYB, MYC, MYCN, MYF5, MYF6, MYOD1, MYOG, MYSM1, MYT1, NANOG, NCOA1, NCOA2, NCOA3, NCOR1, NEUROD1, NEUROD2, NEUROD4, NEUROG1, NEUROG2, NEUROG3, NFAT5, NFATC1, NFATC4, NFE2, NFE2L1, NFE2L2, NFE2L3, NFIA, NFIC, NFIL3, NFKB2, NFRKB, NFXL1, NFYB, NFYC, NHLH1, NHLH2, NKX2-2, NKX2-3, NKX2-4, NKX2-5, NKX2-8, NKX3-2, NKX6-1, NKX6-2, NKX6-3, NOC3L, NOC4L, NOTO, NPAS1, NPAS3, NPAS4, NR0B1, NR1D1, NR1D2, NR1H2, NR1H3, NR1H4, NR1I2, NR2C1, NR2C2, NR2E1, NR2E3, NR2F2, NR3C1, NR3C2, NR4A1, NR5A2, NR6A1, NRK, NRL, NUFIP1, NUP42, OLIG3, ONECUT2, OSR1, OSR2, OTX1, OTX2, OVOL1, OVOL2, PARP12, PATZ1, PAWR, PAX1, PAX3, PAX4, PAX6, PAX7, PBRM1, PBX1, PBX2, PBX3, PBX4, PCGF6, PDX1, PGR, PHB2, PHF20, PHF21A, PHOX2A, PHOX2B, PITX1, PITX2, PITX3, PKHD1L1, PKNOX1, PKNOX2, PLAGL1, PLEK, PLEK2, PLEKHA4, PLXNA4, PLXNC1, PLXND1, PMS1, POLE3, POLE4, POLR2L, POU2F3, POU3F1, POU3F2, POU3F3, POU3F4, POU4F2, POU5F1, POU6F2, PPARA, PPARD, PPARG, PPP1R10, PPP2R3B, PRB3, PRB4, PRDM10, PRDM12, PRDM13, PRDM14, PRDM16, PRDM2, PRDM4, PRDM5, PRDM6, PRDM7, PRDM9, PREB, PRMT3, PROX1, PRR3, PRRX1, PRRX2, PSMD11, PSMD12, PTF1A, RAD51, RAG1, RAPGEF3, RAPGEF5, RARA, RAX, RBAK, RBM20, RBM22, RBM26, RBM5, RBM6, RBPJ, RBPJL, RC3H2, RCOR1, RCOR2, RCOR3, REL, RELA, RELB, REST, RFX4, RFX6, RFX7, RFXANK, RGS9, RIOK2, RLF, RNASE2, RNF113A, RNF114, RNF138, RNF166, RORA, RORC, RPA2, RPA4, RREB1, RUNX1, RUNX2, RUNX3, RXRA, RXRB, RXRG, SALL1, SALL2, SALL3, SALL4, SATB1, SATB2, SCAPER, SCRT1, SEMA4A, SETBP1, SETDB2, SF3A3, SHOX, SHPRH, SIM1, SIX1, SIX2, SIX3, SIX4, SIX5, SIX6, SKIL, SLC22A4, SLC2A4RG, SLC30A9, SLC39A10, SLC4A10, SMAD1, SMAD2, SMAD4, SMAD5, SMAD6, SMAD7, SMAD9, SMARCA1, SMARCA5, SMARCC1, SMARCE1, SNAI3, SOHLH2, SORBS2, SOX1, SOX10, SOX11, SOX12, SOX13, SOX14, SOX15, SOX17, SOX18, SOX2, SOX21, SOX3, SOX5, SOX6, SOX7, SOX9, SP1, SP100, SP110, SP2, SP3, SP4, SP6, SP8, SPDEF, SPI1, SPIB, SRY, SSB, SSH2, SSH3, ST18, STAT1, STAT2, STAT3, STAT5A, STAT5B, STAT6, SUZ12, TAL2, TAX1BP1, TBR1, TBX1, TBX10, TBX15, TBX18, TBX19, TBX2, TBX20, TBX5, TBX6, TBXT, TCEAL8, TCF12, TCF15, TCF19, TCF21, TCF23, TCF24, TCF25, TCF4, TCF7L1, TCF7L2, TEAD1, TEAD4, TEF, TERF1, TERF2, TFAM, TFAP2A, TFAP2B, TFAP2C, TFAP4, TFCP2, TFCP2L1, TFE3, TFEB, TFEC, TGIF1, TGIF2, THAP10, THAP3, THAP4, THAP5, THAP6, THAP7, THAP8, THAP9, THRB, TIGD2, TIGD3, TIGD4, TIGD5, TIGD6, TIGD7, TIPARP, TLX1, TLX2, TLX3, TOE1, TOX, TOX3, TOX4, TP53, TP63, TPRX1, TRAFD1, TRERF1, TRIM23, TRIM32, TRIT1, TRMT1, TRPS1, TSC22D2, TSC22D3, TSC22D4, TSHZ1, TSHZ2, TTF1, TUT1, TUT4, TWIST1, U2AF1, UNCX, UNKL, USF1, USF2, USP39, VAX1, VAX2, VDR, VENTX, VEZF1, VPS72, VSX2, WDHD1, WT1, XBP1, XPA, YBX2, YEATS4, YOD1, YY2, ZBED1, ZBP1, ZBTB1, ZBTB11, ZBTB16, ZBTB17, ZBTB2, ZBTB20, ZBTB22, ZBTB24, ZBTB25, ZBTB26, ZBTB3, ZBTB33, ZBTB34, ZBTB35, ZBTB37, ZBTB38, ZBTB40, ZBTB41, ZBTB44, ZBTB45, ZBTB46, ZBTB47, ZBTB48, ZBTB5, ZBTB6, ZBTB7B, ZBTB7C, ZBTB9, ZC3H11A, ZC3H14, ZC3H15, ZC3H3, ZC3H4, ZC3H6, ZC3H7A, ZC3H8, ZC3HAV1, ZDHHC11, ZEB1, ZEB2, ZFHX2, ZFHX3, ZFHX4, ZFP1, ZFP14, ZFP28, ZFP3, ZFP30, ZFP36, ZFP36L1, ZFP36L2, ZFP42, ZFP57, ZFP62, ZFP64, ZFP90, ZFP91, ZFPM1, ZFR, ZFX, ZFYVE26, ZGPAT, ZHX1, ZHX2, ZIC2, ZIC3, ZIC4, ZIC5, ZIK1, ZIM3, ZKSCAN1, ZKSCAN2, ZKSCAN3, ZKSCAN4, ZKSCAN5, ZMAT1, ZMAT4, ZMAT5, ZNF10, ZNF101, ZNF107, ZNF117, ZNF12, ZNF121, ZNF124, ZNF132, ZNF133, ZNF134, ZNF136, ZNF141, ZNF143, ZNF146, ZNF148, ZNF154, ZNF155, ZNF157, ZNF16, ZNF160, ZNF165, ZNF169, ZNF17, ZNF174, ZNF175, ZNF177, ZNF18, ZNF180, ZNF181, ZNF182, ZNF189, ZNF19, ZNF195, ZNF197, ZNF2, ZNF200, ZNF207, ZNF211, ZNF212, ZNF213, ZNF214, ZNF215, ZNF217, ZNF219, ZNF22, ZNF221, ZNF222, ZNF225, ZNF226, ZNF227, ZNF23, ZNF230, ZNF232, ZNF235, ZNF236, ZNF239, ZNF24, ZNF250, ZNF254, ZNF256, ZNF26, ZNF260, ZNF263, ZNF264, ZNF266, ZNF267, ZNF268, ZNF273, ZNF274, ZNF276, ZNF277, ZNF28, ZNF280A, ZNF280B, ZNF280C, ZNF280D, ZNF281, ZNF283, ZNF286A, ZNF287, ZNF292, ZNF30, ZNF300, ZNF302, ZNF311, ZNF316, ZNF317, ZNF319, ZNF32, ZNF320, ZNF329, ZNF331, ZNF334, ZNF335, ZNF33A, ZNF33B, ZNF34, ZNF343, ZNF345, ZNF346, ZNF347, ZNF35, ZNF354B, ZNF354C, ZNF362, ZNF37A, ZNF382, ZNF383, ZNF385A, ZNF385B, ZNF385D, ZNF391, ZNF394, ZNF395, ZNF398, ZNF404, ZNF407, ZNF41, ZNF410, ZNF416, ZNF418, ZNF419, ZNF423, ZNF425, ZNF426, ZNF429, ZNF43, ZNF430, ZNF431, ZNF433, ZNF436, ZNF438, ZNF44, ZNF441, ZNF442, ZNF443, ZNF444, ZNF445, ZNF449, ZNF45, ZNF451, ZNF460, ZNF462, ZNF467, ZNF468, ZNF470, ZNF471, ZNF474, ZNF48, ZNF480, ZNF483, ZNF485, ZNF488, ZNF490, ZNF493, ZNF496, ZNF497, ZNF500, ZNF501, ZNF502, ZNF503, ZNF506, ZNF510, ZNF511, ZNF514, ZNF516, ZNF517, ZNF518A, ZNF521, ZNF524, ZNF526, ZNF527, ZNF528, ZNF529, ZNF530, ZNF532, ZNF536, ZNF540, ZNF543, ZNF547, ZNF548, ZNF550, ZNF551, ZNF552, ZNF554, ZNF555, ZNF556, ZNF557, ZNF560, ZNF562, ZNF563, ZNF564, ZNF565, ZNF566, ZNF568, ZNF57, ZNF571, ZNF572, ZNF573, ZNF574, ZNF576, ZNF579, ZNF581, ZNF582, ZNF583, ZNF584, ZNF587, ZNF589, ZNF592, ZNF593, ZNF594, ZNF597, ZNF600, ZNF605, ZNF606, ZNF608, ZNF610, ZNF611, ZNF613, ZNF615, ZNF616, ZNF618, ZNF619, ZNF620, ZNF621, ZNF622, ZNF623, ZNF624, ZNF626, ZNF627, ZNF638, ZNF639, ZNF641, ZNF646, ZNF648, ZNF649, ZNF652, ZNF654, ZNF655, ZNF662, ZNF664, ZNF667, ZNF669, ZNF670, ZNF672, ZNF674, ZNF675, ZNF676, ZNF678, ZNF679, ZNF680, ZNF681, ZNF687, ZNF689, ZNF69, ZNF691, ZNF692, ZNF695, ZNF696, ZNF699, ZNF70, ZNF703, ZNF706, ZNF707, ZNF708, ZNF709, ZNF710, ZNF714, ZNF716, ZNF717, ZNF721, ZNF738, ZNF74, ZNF740, ZNF746, ZNF747, ZNF749, ZNF75D, ZNF761, ZNF764, ZNF765, ZNF766, ZNF77, ZNF770, ZNF771, ZNF772, ZNF773, ZNF774, ZNF778, ZNF780A, ZNF780B, ZNF782, ZNF783, ZNF784, ZNF787, ZNF789, ZNF79, ZNF791, ZNF793, ZNF799, ZNF8, ZNF800, ZNF804B, ZNF805, ZNF808, ZNF81, ZNF823, ZNF827, ZNF829, ZNF83, ZNF830, ZNF835, ZNF836, ZNF84, ZNF841, ZNF843, ZNF875, ZNF91, ZNF92, ZNF93, ZNF99, ZNFX1, ZRSR2, ZSCAN1, ZSCAN10, ZSCAN12, ZSCAN16, ZSCAN18, ZSCAN2, ZSCAN23, ZSCAN29, ZSCAN4, ZSCAN5B, ZUP1, ZXDA, ZXDB, ZXDC, ZZZ3
Column: 42255_2024_1140_MOESM3_ESM.xlsx-ST17_ARCHS4_TFs_Coexp-Supplementary_Table_17_Enrichment_of_BCF_candidate_genes_in_annotations_for_co-_expression_networks_biological_process_and_disease

Genes (45): ABCC9, ACSL1, ADCY5, AEBP1, ANK1, ARAP1, CDKN1C, CDKN2A, CDX2, COBL, CRY2, DGKB, EIF3H, FIGNL1, FUT2, GTF3A, HAGH, HNF1A, KCNJ11, KCNJ8, LDHB, MAN1A2, MTAP, NUCB2, P2RY1, PAM, PGAM2, PNPO, POLM, POLR1D, POP5, PPIP5K2, PPP1R3C, PROX1, RASIP1, RNF6, SLC36A4, SLC39A11, SSTR2, ST6GAL1, TCF7L2, TNKS2, UBE2E2, UTP23, WDR3
Column: 42255_2024_1140_MOESM3_ESM.xlsx-ST17_GO_MolecularFunction_2021-Unnamed_6

Genes (12): ACSL1, CDKN1C, CDKN2A, HNF1A, KCNJ8, LDHB, P2RY1, PAM, POLR1D, RAD21, ST6GAL1, TCF7L2
Column: 42255_2024_1140_MOESM3_ESM.xlsx-ST17_MSigDB_2020-Unnamed_6

Genes (22): ABCC8, ABCC9, ANK1, CDKN2A, CDKN2B, COBL, DGKB, FUT2, G6PC2, GDAP2, GRB10, HNF1A, IGF2BP2, KCNJ11, MTAP, PHF21A, RASIP1, SLC39A11, TCF7L2, UBE2E2, VPS13C, WDR3
Column: 42255_2024_1140_MOESM3_ESM.xlsx-ST17_dbGaP-Unnamed_6

Genes (99): ABAT, AIG1, ALCAM, ALDH9A1, ARHGEF9, BTRC, CBX5, CD200, CHST9, CLASP2, CLCN4, CNTN1, CPE, CPNE3, CTNNA2, DNAJC6, DPYSL2, ELAPOR1, ELMO1, ENAM, ENPP2, FBXL17, FITM2, FTO, G6PC2, GABRB3, GCNT1, GPR75, GRK3, HACD3, HADH, HCFC2, IGSF11, INPP5F, ITFG1, JAKMIP2, KATNAL1, KBTBD6, KBTBD7, KSR2, LCMT2, LRP11, MAPK10, MAPRE2, MSANTD4, NALCN, NEUROD1, NEXMIF, NMNAT2, NRCAM, NRXN1, NUDT3, OCRL, OXCT1, OXGR1, PAM, PARM1, PCSK1, PEG3, PFKM, PIK3R3, PLCXD3, PLXNC1, PPM1K, PPT1, PRUNE1, RAB3B, RAB9B, RGS9, RTL5, SCAMP1, SCRN1, SEC22B, SLC17A5, SLC26A2, SLC30A8, SLC39A6, SLC39A9, SLC4A10, SLC7A2, SLC7A8, SLC8A1, SLC9A6, SMARCA2, SNRPN, ST8SIA3, SV2A, SYT13, SYT16, TCTA, TMED8, TMEM135, TMEM60, TRIM2, TSPAN7, TSPYL5, USP51, WDR7, ZFYVE9
Column: 42255_2024_1140_MOESM3_ESM.xlsx-ST18_Gene_view-Supplementary_Table_18_Top_100_FAM46C_co-expressed_genes_according_to_Islet_Gene_View; 42255_2024_1140_MOESM3_ESM.xlsx-ST18_Gene_view-Unnamed_1

Genes (7): ACSL1, CENPU, G6PC2, GRB10, SSTR1, SSTR2, UBE2E2
Column: 42255_2024_1140_MOESM10_ESM.xlsx-ExtDataFig8-Gene

Paper: PMC11496110
